Gene lists read by software from the paper's tables and supplementary files (Rummagene). Names were converted to human gene symbols, whatever the organism studied; row order is not kept.

Genes (7): C4A, C6, C7, C2, C9, C3, C5
Column: v1.xml-Table_2-Components

Paper: PMC7606572
